Gene lists read by software from the paper's tables and supplementary files (Rummagene). Names were converted to human gene symbols, whatever the organism studied; row order is not kept.

Genes (1688): KBTBD3, CXCL12, ITGA5, GALNT5, HS3ST3A1, CXCL10, GBP3, TMC4, PTPRN2, SUDS3, GIP, EMP3, FKBP10, G6PC3, EPB41L3, AIM2, HOXB7, NR1H2, PBLD, FAM162B, GRAMD1B, SIDT2, CYB5A, PPID, C1QC, SCRG1, LRRC66, C8orf88, LGALSL, TNFRSF17, AHNAK2, VMP1, GDPD3, MAGEA6, SLIT2, CD3E, AEBP1, SLC38A1, TNFAIP2, TLR3, CENPK, PLEKHA7, NSUN6, UAP1, TMEM125, DOP1B, FZD5, RBM42, TUBB6, GCKR, HAPLN1, THRB, MYO5B, AQP11, ASB2, CD34, NXN, CLIC4, PRDX5, GXYLT2, BLVRB, NUDT12, TREM1, UPK1B, CCDC142, ATXN7L3B, DDX60L, KCNN4, CHRDL2, CASP3, SIX2, LILRB1, FNDC1, ELMO1, PLA2G2A, CXCL13, PLK1, SAMD13, SLC14A1, SDR42E1, HPGD, RHOB, C11orf96, ANG, ZBTB3, EI24, LAPTM5, NPTX2, NR3C2, SLC44A1, MUC6, PRDM16, CENPB, COL17A1, UGT1A3, ENTREP1, KLRC2, CAVIN1, RBP2, ISLR, SECTM1, TNC, PPP1R14A, CCDC186, S1PR1, TBC1D32, PTGR1, ACER2, MAPK13, CYP2C19, AOC3, NNMT, PPP1R13B, ESRRG, TACR2, TIMP1, OVOL2, COL8A1, RHOJ, SWSAP1, MSMO1, JUND, ZKSCAN1, EDNRA, FOXC1, LMAN1, SH2D2A, ITGA1, IL7R, HSPB6, STK32B, IGF2BP3, RNASE6, MAOA, GUCY1A1, NRP2, TMEM266, TENT5C, CHGA, GPD1L, NID2, CCDC125, HYLS1, DGKD, PIWIL4, PEA15, ACKR4, CHRDL1, CXCR4, LAMB3, EFHD1, YIPF5, ORM1, PRSS16, ABCC3, CNTN3, BICC1, NCF2, UXS1, KAT2B, DOK5, SFRP2, PDLIM3, ANGPTL2, ETFDH, AQP9, PLCXD1, PGA4, DOK4, PCOLCE, LMOD1, BAIAP2L1, CSF1R, CDC42EP1, PIGR, IFITM2, VSIG1, CLDN18, WNT2, DEGS2, PRELP, ZNF708, IL2RG, CRIPTO3, MMEL1, SH3RF1, STING1, UMAD1, SELP, EEF1A2, CRIP1, ZBTB34, GGT6, PPCDC, PDZRN4, TRPM4, TMEM128, SMIM29, SGSM3, ZNF423, FCER1G, TM4SF5, TNFAIP3, CNNM4, C3AR1, ITPKA, APOLD1, RAC2, SULF1, CCL28, TRIM31, ZBTB16, MYC, ASAP2, CHPF, PTPRF, SYNM, C3orf52, BDH2, MAZ, NDUFC2, SMIM3, ATF7IP2, BANF1, EGR2, PTGS2, HES4, HSPB8, LIAS, COL4A1, COL6A2, CPXM2, SLITRK6, SLC2A3, GAREM1, AP2M1, RMDN1, SNX27, ZNF329, LYPD6, HSD17B2, GSDME, CTSE, CAPN13, RND1, SST, SLC35D2, TMEM45B, MFAP5, FAHD1, UBE4A, CLCA1, IL15, GSTP1, TRIM74, CEACAM5, SLC4A2, EPB41L4B, ASB8, PNPLA6, RHOF, MEP1B, TTC13, NECTIN3, IL7, ARHGAP12, ARHGEF37, TMEM144, QSOX1, PFN1, GPT2, ARHGEF28, S100A9, SLTM, FBXL4, SALL4, CEBPD, UQCR10, GDPD5, CD72, ERICH5, IGSF9, GKN2, CA2, LLGL2, CCR1, CA4, NR4A3, FAM3D, PSAPL1, FLNC, C1orf54, HOXC10, RAB40B, IRF2BP1, NOSTRIN, KANK4, GATA6, TUBAL3, CSAG2, FHDC1, UGT8, DHRS11, AKR1C1, LTK, ASB5, NAT1, PLXNA2, GPX8, ACVR1C, RSPO3, CYP2B6, SDR16C5, INHBA, LIMA1, UGT2A3, FPR3, FHL5, SULT1A1, RENBP, GP2, TEAD4, ZNF785, UGT1A1, CD14, KLK10, GAN, PLTP, TFF2, CD83, EGLN3, FJX1, GEM, MST1R, ZDHHC11B, DRAP1, CSF3R, MDK, ZEB1, MZB1, CD74, ACKR1, BMP5, TJP3, ACE2, ZYX, TM6SF1, ELF3, CD37, CARD6, ZNF652, TRIP10, ITGBL1, KIAA0232, PRR15L, FANCL, LGALS4, SLC38A11, NOX4, C3, GCNT3, KCNK1, COL15A1, CDC42BPA, CDHR2, GFPT1, NRXN3, CD93, RSAD2, PAX6, MAP7D2, CHUK, DDX60, SMPD3, PDE4B, RASA2, GHDC, CCL21, SERPINE1, SORBS3, SYTL2, SLC25A43, CXCL1, SPAG1, TSPAN5, RPS6KA1, IGSF8, PDPN, BTG2, FABP5, PDZK1, SH2D4A, TGFB1, DR1, NRG4, BICD1, CST1, MANSC1, PTGIS, INAVA, FSTL1, RASEF, GNB4, CXCL8, BNC2, LPAR2, B4GALT4, ECRG4, ITPRID2, LRP4, THBS4, TREH, NUCB2, BRD1, RBM24, PRR15, TMPRSS15, SOX21, TAGLN, PLPP2, ZSCAN4, MLLT11, SMIM22, SOCS3, BICDL2, ESAM, TXNDC16, C5AR1, KLK11, BCL2L1, SULT1B1, HEYL, GLTP, ERAL1, RHBDF2, SOX18, BBS4, BTNL8, ADH7, TNFSF13B, NCKAP5, KLK6, FBP1, LY6E, CXCL2, TIMP3, EPHX2, PLEC, GCG, F5, PTPRR, CLTRN, IL13RA2, ITGA7, RAB27B, PDIK1L, C6orf58, DAPK2, BMP2, SULF2, RCN3, SLC6A14, CALD1, NEDD4L, HCK, TUBB2A, MS4A1, CYP4F12, IMPA2, ZNF630, GM2A, ZNF468, ACYP1, VCAN, HINT3, C1orf174, CMPK2, SLC16A4, EFEMP2, S100A8, PHACTR4, NUCB1, MRAP2, CIDEC, PRUNE2, ASPN, SLC39A11, ICAM1, FKBP8, SH3RF2, TSPAN4, KDM7A, PROM1, AKR1C4, DYSF, SMIM31, ANGPTL1, FCGBP, ADAMTS2, KRT8, VIP, SLC29A1, SERPINB9, SALL1, FOXA1, NOTCH3, GFPT2, DUSP2, FNBP1L, FXYD1, HAND2, LRRK2, UBXN11, ACOX3, COX16, KCNMB1, SEC14L5, CLPTM1, SLC20A1, PRPF39, CP, FABP1, MLPH, PLLP, OCIAD2, CCN1, TNFSF10, CAP2, AGR2, LOC389831, CFL2, POU2AF3, HSBP1L1, PLAAT2, MYOC, MBOAT2, COL1A1, TMED6, PRSS8, CDH11, MEIS2, COL16A1, HMGCR, UGDH, ACOX1, RAVER1, ADAMTSL4, MBOAT1, ZCCHC8, SLC67A1, PPP1R36, GPR65, TRNP1, PTPN3, OAS1, LRCH2, EMP1, BEX5, SYNDIG1, GPA33, PABPN1, EDN3, MYRFL, SACK1E, SERPINA1, SHISA3, LPIN2, CCDC68, TENT5B, CCNDBP1, PLCB3, SPINK1, SUGCT, CYSTM1, PIK3AP1, EMILIN3, PLA2G2D, JAM3, GTF2I, CFHR1, CD86, CHGB, DNAJB5, GUCY1B1, ACAD8, SPTAN1, HOOK1, TTC7B, S1PR3, HEPACAM2, SERPING1, CNN1, C9orf152, KCNE2, FMO5, MFSD2B, ADAMTS1, CPA2, GPC6, GPAT3, RAB27A, SCAF1, RASL12, MATCAP2, MEOX1, TMEM171, ENPP6, SMIM14, RHOBTB1, C1S, ZFP3, PODN, LAMC1, BRSK1, SLC26A3, GPR39, PDGFRB, SLC67A2, MCL1, MUCL3, GATA5, RHPN2, STC1, STX5, SLC16A5, TNFRSF11B, MYLK, RAB3IL1, TCEAL7, ELAPOR1, CA9, FUT9, JUNB, MYO10, EP300, TMEM14A, SLC6A20, GAS2, TRIM68, TGFBI, ATP2B4, GPNMB, HSD11B1, FBLN1, KLB, ERMAP, CYP4F3, TFF1, CXADR, COL1A2, MMP9, SOWAHA, IFI27, MMP3, IGF1, FKBP5, ABHD17C, C2CD5, SELL, GPX2, ADAM28, GLOD4, PLAU, ESRP1, GMDS, ASS1, MAPKAPK2, KLF4, OGN, STAP2, SULT1C2, ATF3, ANXA10, SPTSSB, LIMS2, ISG20, TMEM214, BTC, IL2RA, FBLN5, FOXA2, C16orf89, ZNF654, GPR183, KDR, TSPO, PET117, TM4SF4, CHMP4C, ADGRG2, HSD3B7, MYL9, RAB11A, PLEKHF1, PARVB, DSP, EAF1, VEGFC, PKIG, TP53, PLEKHA6, H3C6, LTF, TSPAN18, APOBEC1, PLVAP, SRGN, LY96, TTYH3, TMEM238L, CYP2J2, ABLIM1, VPS4B, PLAC8, S100P, CCR7, TFCP2L1, GDPD1, MIA2, GBA3, RASSF6, SYNJ2BP, TREM2, ZG16B, ADAMTS8, ASPHD2, DHCR24, SGK2, PIK3C2B, SLC50A1, NEXN, ASCC2, BSG, SMOC2, CAVIN3, GSKIP, SLC15A3, GPR84, PGAP4, ZNF223, PPFIBP2, SF3B4, PALM, SELENBP1, P3H1, TCEAL2, C17orf58, NMU, AOX1, CXCL6, GLT8D2, TMEM220, SULT1A2, ARL14, C6, RAB34, CAVIN2, FMO2, TLN2, CENPV, ID1, CD79A, SLC28A2, MTLN, MXRA7, GALE, CABLES1, C1orf216, CHKA, RBPMS2, PANK1, CNTNAP1, COL4A2, SLA, SFRP4, NIBAN1, PRELID2, LGALS1, DUOX2, CCL4, BGN, CCN4, KRT20, HIGD1A, NICOL1, FRAT2, ADH1A, SIRT7, PPIP5K2, TSPAN1, SPARC, TNS1, HADH, COL14A1, NECTIN4, WASHC4, SPI1, GLIPR1, RFX6, GCNT1, GYPC, SMPX, CH25H, TFPI2, ERMP1, DUSP1, TMEM119, PLD3, FBXO32, CLEC1A, RNASE1, BTBD2, PLPPR4, BMP4, IFITM3, CRACR2B, ACTA2, SH2B3, SYT16, MFAP2, FRMD3, BPHL, HSP90AB1, UCHL1, PEG10, DISP2, FKBP1B, ANKRD40CL, FIBIN, SCNN1B, GJA5, SLC30A9, RALGDS, CLMN, BLNK, KIF21A, SHANK3, STARD4, DGKA, MATR3, CXCL17, LMO4, F2RL1, SFRP1, USP54, DCAF15, DAB2, MAL2, KBTBD2, SMAGP, CLIC3, DAZ4, COCH, KCTD3, COL21A1, NECAP1, SESTD1, SRPRA, PXMP2, RHBDL2, NAP1L3, PRKCD, GSTM1, SYNC, MUC1, C1QA, SHH, GNA11, HTRA1, IGFBP2, SLC7A5, GNG12, SELENON, TMEM176A, F8, CCDC3, EGR1, AGO2, GET3, CASQ2, FAR1, SLC2A14, C6orf141, NMT2, PYGL, DBR1, CCN2, LYZ, LIPG, ZNF662, COL5A1, NMUR2, INSM1, CPNE2, IGFBP4, GZMK, CKMT1A, TSPAN8, AAMDC, PKIB, MYH10, PLAGL1, GGT5, PTPN20, COL6A1, P2RY13, ARSJ, LNX1, CXCL14, ENTPD5, E2F8, CTSL, NQO1, DUSP4, UGT2B15, BCO1, GNAI2, DBN1, CMBL, SCUBE2, DHFR, TMEM120A, FDCSP, CLDN1, YBX2, ACTG2, MGST2, PMM1, PLGRKT, RGMA, SPINK5, UCP2, KBTBD12, SLPI, CCDC80, COX7A1, SLC43A3, PI15, PPP1R18, ARPC1A, GSTA1, C6orf132, PLCB4, LAIR2, TMPRSS3, COPG1, SNX10, ALDH2, MMRN1, TNFAIP6, FUT4, SMIM5, ARHGAP42, CST4, BRI3BP, COXFA4L2, IL18, CFAP44, OLFML2B, SVIP, FOXA3, SIMC1, SET, SEC24D, DDTL, AKT1S1, SPATA6, DHTKD1, GAST, DHRS7, FAM3B, SACK1D, LRRC31, MYOCD, AXL, CSRP1, PIP5K1C, KCNK6, LPCAT4, EGFL6, GDA, RNASE4, SSTR1, MCU, CEMIP, CRYAB, RAB37, PPP3R1, TMEM158, ZNF331, PRKCSH, GPT, CDH13, PLA2G7, MMP12, CHAC2, EPS8L1, PTPRZ1, ADIPOR2, IL6, BDKRB1, APOC1, BCAS1, RGS1, RGS2, SPHK1, CD69, CPVL, LILRB3, RDH12, NUMB, EBF1, GIPC2, TPD52, ABCG1, EPHA3, KLHDC7A, FAP, ZNF823, COL5A3, SHROOM3, FBP2, FEZ1, CAPN9, CEBPB, SLAMF6, ELOVL6, KCTD12, SERPINH1, HSPG2, ADTRP, TVP23B, GLCE, OLR1, MRGPRF, DUSP14, ENTPD1, GABPB2, NR1I2, ATP4A, PIERCE2, MS4A8, BCAR3, CLDN23, AKR7A3, USF1, PLEKHH1, C1orf198, A4GNT, GC, ORM2, ADGRF5, CES2, RNF128, GLIS2, KBTBD7, SELE, TSPAN15, MAP1B, SIDT1, CTNNB1, KLHL23, DENND11, PTPRH, ZNF521, TWIST1, SPP1, KRT17, SCP2, SNRNP40, SLAIN1, MAF1, PTGDS, F2RL2, EPHX1, KLHDC3, COMP, MMUT, MUC5AC, SYT4, TRAPPC1, MYO1A, SHTN1, MLF2, CHMP5, GALNT12, SPIRE2, NTN4, RAB23, PDGFA, VSIG2, CPT2, GJA4, ENPEP, SLC7A11, CGN, CAPN8, REEP1, FLVCR1, GALNT6, STRN4, CBR1, AKR1B10, FAM135A, GRAMD1C, DES, CHI3L2, JAG2, AXDND1, SPOCK1, INSC, POLD4, PAQR8, CMTM4, FANK1, ATP2B1, ATRN, ERLN, ZNF57, CD2AP, PGCKA1, ADH1C, LAIR1, BCL2A1, SELENOM, GSTM2, TMTC1, RNASE2, ATP1A2, SYTL5, MRAS, ECM1, DHX9, CXCR2, STOX2, NTS, THBS1, SYTL4, FA2H, CLINT1, SLC35A1, SOD3, CRYBA2, LYPD6B, CRIM1, EGR3, SPINK2, SPINK7, TNFRSF21, SLC25A20, SIGLEC5, DENND5A, GAL3ST1, PEX7, KCNJ8, B3GNT3, TOX3, HHIP, CALCRL, OSTF1, GJC1, CD200, ALDH3A2, MB21D2, CTHRC1, TRIM28, PANK3, CLEC14A, CCDC85C, PTGFR, EDEM3, C1orf116, MAGEA12, MLLT3, TM6SF2, ST6GALNAC1, NEUROD1, FRAT1, LNX2, IFITM1, BOC, SCIN, UNC5CL, SLC26A9, CXCL9, ITGB2, IFT172, ATP10B, H1-2, TPSB2, PLIN4, OTC, MMP7, SLC1A5, SLC45A4, VGLL3, AGTR1, IRF3, IGFBP7, ATP8B1, COL6A3, ADCY3, PTK6, EVI5, ALDH1B1, ERI3, ZDHHC23, AAAS, GLUD1, CDS1, FMO4, MS4A4A, MAL, SCG2, COL8A2, VSTM2A, MMP28, PDIA3, S100A12, PCSK1, ARHGAP32, HACD2, TGM2, CCL2, CTNNBL1, MGLL, CYTIP, RAP1GAP2, JCHAIN, VIM, SERPINA3, STS, MPZL2, CDC42EP3, LDHD, SCG5, HNRNPL, C1R, FILIP1, CCDC134, FMO1, DNAJC22, OASL, HOOK2, MN1, RASSF2, DEFB1, PLXNC1, REG1A, JPT1, KGD4, PLEKHA2, TUFT1, SPMIP4, SLC2A10, TMEM41B, TSHZ3, MACIR, MSR1, DSC2, PSCA, DHRS9, C7, LOC100652777, IFI30, PAIP2B, PCDHB16, ADAMTS12, CSGALNACT1, AMPD1, PWWP3B, FSTL3, TRIM16, PFN2, CYP3A5, PEX11A, NME7, SLC60A1, PLEKHA4, MBNL3, PCGF1, SPSB1, THY1, CADPS2, ANAPC2, IL32, SFTA2, FNIP2, ADIPOQ, FOSB, CRYL1, HYAL1, PIK3R1, BCL6, CYP2C9, CLDN3, MMP19, RASD1, INS, PHYH, SLC44A2, BAG2, TAF1A, KCNJ16, VNN2, CREB3L4, DDR2, DCPH1, FKBP1A, FGFBP1, YWHAE, CHI3L1, ANXA3, TIE1, PDLIM7, STX19, ANKRD22, PRNP, INAFM1, PTP4A3, H2AC6, GRINA, C1QB, TCN1, CPLX1, SOSTDC1, RARRES1, LRBA, AHCYL2, TMEM9B, ABAT, NAPEPLD, S100A14, LST1, TRPS1, CLEC5A, ZG16, PIWIL2, TPP1, SERPINA4, SCGB2A1, CD163, GLDN, C19orf33, SERPINF1, AFG2A, CYB5R3, C12orf75, HGD, MGAT3, GALNT7, MGP, GAS7, DEPP1, WASF1, FAM221A, PPP2R1A, TST, CCL19, GMNN, MYH11, SLC1A3, ADISSP, TMPRSS2, PSME3, FN1, PPP1R15A, MGAM, KCNK10, DIO2, PLPP5, SMYD1, EPN3, VSIG4, CCND1, TNFSF4, SLC35D1, SBNO2, TESC, ALDH3A1, NR4A2, FABP4, SLX1B, STT3A, IRX3, ADRB2, LRP8, GCA, ENG, BCHE, HOXC9, ZFP36, COL11A1, FGR, CDH5, THEMIS2, LCP1, SRGAP2, THBS2, RSPH1, PLN, IGFBP6, ACTC1, LAMA4, HSPB1, BAG1, AQP1, COL10A1, BHLHE40, PPARG, TMEM38A, CRB3, DISP1, SMTN, ID3, G0S2, ARHGDIB, AADAC, TBC1D8B, CPNE3, CTSK, PGC, ELK3, CASP7, MYO1F, TSTD1, FRK, MIX23, PILRA, LIPF, ACOT4, HOXC6, RAB31, COMTD1, GREM1, CORO1A, CTF1, TMCC3, CRIP2, CASP6, PKM, FOS, ACTN1, LRRC70, KHNYN, TPM2, ABHD3, ARRB2, ADGRF1, IRAG1, C4B, NDN, LIF, CLEC11A, PLEK, RETSAT, LRRC32, PPIL4, PSD3, LIPH, NRK, TLCD2, GKN1, MIGA1, NHSL3, RERG, FOXQ1, FMNL2, CRISPLD1, GUCA2B, CAMSAP3, MSMB, PTPN12, FXYD5, ATP4B, SPARCL1, REG3A, FBXL7, FLNA, PYGM, SMCO4, THSD7A, COXFA4L3, DQX1, DENND2D, SLC35A3, PLS1, AMIGO2, TGFB1I1, CD248, MAGI3, BCAT1, SLC41A2, STYK1, NPIPB15, KRTCAP3, GRAMD2B, RARRES2, DPYSL3, GASK1B, ALDOC, MPDZ, RNF183, AKR1C3, PUDP, OMD, LPL, XK, AACS, SCG3, PLXDC2, NOL4, PIP4K2C, SACK1F, APOE, FOSL1, IDO1, GRHL2, CHN1, ZNF211, LTBP2, SMAD7, EYA2, TPSAB1, VSIG10, SMIM24, CCL3L3, TMEM163, FSCN1, SUCNR1, PIK3C2G, COL3A1, CYP2C18, ARX, CSTA, HCAR3, ALDH1A1, FAM110C, BICDL1, P4HA2, SLC16A9, CILP, MAFB, ANKRD29, GAS1, FBLN2, SLC27A2, MSRB3, CLMP, DNER, ERO1B, MFAP4, TUBA1A, HAPLN4, APOD, DMPK, CIART, KCNK5, PDIA4, MED17, OSMR, QSER1, IL1R2, PPP1R14D, HHEX, INHBB, FHL1, VAT1, STEAP4, FPR1, VILL, FXYD3, FBXL22, CXCL5, PLPP6, ENTPD3, XDH, EHHADH, OSR2, CHMP2A, SLAMF8, MEOX2, LSP1, CYP1B1, ABCC5, CWH43, PTS, SYNPO2, SMIM15, ZFAND2A, TNNI3K, GPSM3, RASSF10, SAMD9, HES1, FCMR, OCLN, CSRP2, NCEH1, MSL2, ODAM, FADS3, MTTP, SULT2A1, ATP7B, OTUD1, CD300LF, PDGFRL, ZNF813, SCGN, PRRX1, MYO5C, MAP4K3, SLC44A3, GJA1, RDH5, PLEKHO1, KCNJ15, RHOH, FCGR3B, COL12A1, PRRG4, TYROBP, IQCJ, ETNK1, MEDAG, C1orf162, CDH3, GSTZ1, ZCCHC24, ME1, PGRMC2, CITED2, TTC39B, MAP1LC3A, TMEM263, LOX, PRAF2, AMFR, AGR3, EMILIN1, FZD2, FBN1, PRSS12, SEC16A, MARVELD2, NAMPT, ZFPM2, ZNF112, ELN, VAMP8, LYVE1, PMEPA1, TOM1L1, HAS2, LCOR, PECAM1, ILK, ZNF580, KAZALD1, USH1C, MNDA, G6PD, MTERF2, CPXM1, OLFML3, HMCN1, UBL3, C1orf210, HCLS1, CST2, SLCO2B1, ACSL3, ZNF700, BTBD3, NIPSNAP3A, CCL8, CALCOCO1, COL5A2, BCL2L15, PDE3A, TLR4, ANO5, CHPT1, FERMT2, CORO2A, ANGPT2, GSTM4
Column: Supplementary_Data2.xlsx-GSE54129_diff_logFC1_p0_05-Table_SII_Differentially_expressed_mRNAs_in_GSE54129_dataset
Caption: III, the detail information about up and downregulated RNAs can be viewed in Tables SI,**SII**  Supporting Data

Genes (69): NR4A3, EPB41L3, EPHX1, ADAMTSL4, FKBP5, LYZ, RHOB, TAF1A, OCLN, ELF3, LLGL2, CH25H, LGALS4, SHH, PTGDS, RHPN2, C11orf96, ZNF331, LAMB3, ZFP36, EMP1, ADAMTS1, ESRP1, KRT8, AKR1C4, AGR2, PLS1, GSTM1, SELP, F5, CTF1, NMU, BDKRB1, AGR3, TPSB2, MAL2, C3orf52, RNF128, PRR15, HGD, PIWIL4, DUSP1, ABHD17C, TIMP3, ABCC3, FOXA2, FOSB, PRR15L, SPINK1, TOX3, SERPINA4, CAPN8, EMILIN3, TSPAN8, EGR1, KCNN4, EGR3, EMP3, SUCNR1, TM4SF5, FOXA3, PLPP2, BAIAP2L1, TPSAB1, F2RL1, CCL21, GSTM2, GPX2, FOS
Column: Supplementary_Data8.xlsx-TableS8-hub_mRNA-Table_SVIII_The_detail_mRNAs_to_construct_ceRNA
Caption: construct ceRNA in next step (Fig. 3). The DEGs after intersection are shown in **Tables SVIII**  Supporting Data

Paper: PMC8941526
